Paper: PMC10148642 (part 1 of 2)
Source: Rummagene, which extracts columns of genes from supplementary tables. Genes are given as human symbols even where the study used another organism, and not in the table's order.

Column: peerj-11-15299-s002.xlsx-Table_S1a-Table_S1_Differentially_Expressed_Genes_identified_in_GSE135511
Caption: showed a total of 502 DEGs, including 265 down-regulated genes and 237 up-regulated genes (**Table S1**)  Differentially Expressed Genes identified in GSE135511  Click here for additional data file
Genes (251): SGPP1, MED12L, TRIM37, DLX1, ELMOD1, GAD2, PCSK1, ATP5F1C, CCT6A, EEF1B2, SYNJ1, CCNL2, PPM1A, DLD, ELMO1, ENSA, CDC42SE2, SLC32A1, SNCB, RAB12, PCGF6, KCNC1, SERF1A, TAC1, ACP1, NMU, SLC37A3, BCL11A, USP12, KCNJ12, PSMC4, WASF1, WAC, DTD2, PPP1R2, CD47, MAP1B, BTBD1, GAD1, UBA3, KCNIP4, CCNH, VPS50, NAA20, HNRNPA1, SST, NEK2, VPS16, CCNC, PPP2R5D, NXPH1, CEP170, RCHY1, SNX12, PPP2R2B, F8, DLGAP1, DBN1, ZDHHC13, NUDT18, PHF14, HMGCLL1, PCP4, CADPS, GPM6A, ATP6V1H, BEX5, NCKAP1, CORT, FBXW7, TOMM20, ELAVL2, CSN1S1, UQCC1, ATP5MK, UBE2E3, TM6SF1, CRH, DNAJB6, GDAP1, NEUROD6, KCNC2, LRRC24, HK1, CREG2, C1QL3, DYNC1I1, RNF38, SLC25A40, PDCD10, FASTKD3, CRYM, CACNB4, EFHB, DPYS, MAEA, CASD1, NETO1, CDC42EP3, EIF5, RBM11, GRIA4, SLC25A3, OPN3, SYT1, RTN1, SYCE1, STMN1, BNIP3L, HNRNPM, HSD11B1, SNX10, GGH, SNAP25, ANKHD1, SPG21, XK, GABRG2, CIRBP, RGS12, DCLK1, SRPK2, FBXO9, CDC42, MAGED1, PVALB, AP1S1, PSMA1, NEFM, USP14, USP9Y, DNAJC19, CNTN4, VAMP1, TRIM23, CHURC1, FGF14, HS6ST2, RRAGB, NRG1, MAGED2, NRXN1, PIAS2, HLA-DQB1, HSPB3, SCN1B, GABARAPL2, ASPH, PNOC, MKKS, RAD23B, TASP1, PHYH, SULT1A1, AMACR, GPR155, CHGB, GPHRB, STAT4, DMAC2L, SNURF, DYNC2LI1, RPH3A, TRAPPC2B, BBOF1, CNTN1, NCOA2, UQCRC2, CDKN3, VGF, PRKAR1B, MATR3, ST6GALNAC5, DCAF6, TSPAN3, RAN, KLK12, PGAM1, VIP, SCAMP1, TCEAL6, TSC22D3, PPCS, DUSP6, PPEF1, LETMD1, SPAG8, TMEM35A, RPL6, ZMYM3, GABRA1, ANO5, TSPYL2, PSMG1, CITED2, MAL2, OSCP1, AK5, C9orf72, TRUB1, RIMS1, GET4, ASB3, PRKACB, CHM, ZNF429, RPL41, ATP5MC1, OLFM3, FGF13, CHMP5, SLC41A2, TCP1, RXFP1, ASAH1, TMEM70, KCNK1, OPRL1, HTR5A, MYO5B, SCP2, GOLT1A, MAT2B, FAM3C, PPM1B, EID2, ZNF226, DMXL2, THYN1, TTC8, RWDD1, ATP2B1, RFC3, MOCS2, SNCA, ACOT1, RPS24, CTXN3, GCC2, SUSD4, USP33, MOB4, CCDC85A, PCDH8, ACADSB, TM2D3, CCNDBP1, RTN3, DOK5, CLCN4, ISCA1

Column: peerj-11-15299-s002.xlsx-Table_S1b-Table_S1b_Up-regulated_DEGs_in_GSE135511
Caption: showed a total of 502 DEGs, including 265 down-regulated genes and 237 up-regulated genes (**Table S1**)  Differentially Expressed Genes identified in GSE135511  Click here for additional data file
Genes (231): TLR9, STAB1, BGN, PYGO2, MKNK2, NQO1, CHI3L2, FGFRL1, NIBAN1, S100A3, DPP9, BCO1, ATPAF2, LILRA3, DEPDC1B, TGM2, GJA4, NUPR1, UCP2, TNFSF10, KIF7, TRIM47, SFMBT2, HSPA1A, HCAR3, EFNA1, RHOD, ANGPTL4, TNFRSF1B, CHST6, STXBP2, SERPINA3, MOV10, SLC25A41, TMBIM1, POU4F1, FCGBP, HLA-DRB5, POU2F2, FGFR4, ADORA2A, COL4A1, SLC19A3, CAPN15, TAOK2, SLC5A3, E2F2, CRYAB, SHC1, KIR2DS5, DMWD, HGFAC, STON1, YBX3, WASHC1, UNC13D, RBMS2, IL18BP, CD300A, TENT5C, TM4SF18, SERPINA5, CARD14, NPC1L1, FCN3, HABP2, OXTR, NACC2, GBP2, ANG, ZNF692, AEBP1, WFIKKN1, MBD2, RALGPS2, SYTL4, IKBKE, FAM124A, AKAP8L, RAPGEF3, NRTN, AGBL5, CEL, SLIT3, GNG8, MYRFL, ZMIZ2, HSD3B7, ITPKB, MMP25, ZBTB40, CFB, TNFRSF1A, MYO1F, STH, AQP1, SRGAP1, ABCA7, ELK1, IFITM2, REP15, TCL1A, GDPD3, IGFLR1, BAIAP2L1, PLOD3, PLAAT4, C1R, SERINC5, BST2, DLEC1, MTFR2, MS4A14, S100A4, VRK2, SUSD2, CDKN1A, TEAD2, TGM1, SRARP, AKR1C3, DUSP8, ZNF345, INAVA, ATOH8, FGF17, MUC1, MYBPH, ID3, ADAMTS9, TPRG1, TIMP1, ANKHD1-EIF4EBP3, ATXN2L, TRIM5, GALNT15, RASEF, SYT8, IGSF22, ATP6V0A4, FAM124B, CCNB2, LCP1, SRPX2, PARVG, TNS1, LAT2, CT45A3, GBGT1, PLEKHA4, A4GALT, SMAD6, TCAP, GFAP, NAPSA, H2AB1, VSIR, NRM, SLCO4A1, ESRP2, ITGA1, MECOM, DTNA, LY96, WHRN, ANGPT2, COL4A2, MSLN, POLE, HLA-DRB1, RHBDF2, LMOD1, CD44, BAG3, CXCL10, SPACDR, MLKL, TSKS, LGI4, COL8A1, WDR47, TCIRG1, POLN, ENG, BACE2, HMOX1, STC1, TLR5, CCL19, PLA1A, PGGHG, PTGER1, SBNO2, UBQLNL, IRF7, MIER2, SCIN, HYAL1, WWTR1, TAGLN2, TEX14, TDRD10, C1orf87, SELENOP, SPP1, PLXDC2, DNASE1L2, TFPI, PGAM2, TNFRSF10D, DEPP1, GPR4, IFITM3, ZYG11A, COL18A1, HEY2, QRICH2, SPATA6L, MPZL1, CCDC102A, SERPINH1, IGLL1, HSPB1, STEAP3, SCN10A, FGF11, CCDC180, DAZ1, MIA2, PTGER3, TMPRSS3

Column: peerj-11-15299-s003.xls-Table_S2a-Unnamed_1
Caption: the PPI network was employed. We defined 2,660 immune-related genes from ImmPort and InnateDB (**Table S2**)  Immune-related genes obtained from InnateDB and ImmPort  Click here for additional data file
Genes (964): GP2, HSP90B1, TRAF6, IP6K1, PPARGC1A, MSR1, YJEFN3, ITGAV, CTNNB1, IL17A, PLEC, PTGS2, TAB1, CCR3, SMAD6, IL2RB, CALCA, CASP8, IL12A, WNT2B, OTUB1, NFATC4, HDAC2, TRIM15, NLRP11, SRXN1, MFF, SIGLEC9, CORO2A, E2F1, OTUD7B, SLX4, PLSCR1, DLK1, POLR2F, IL13RA1, MAP2K6, SCAMP5, XRCC6, CARD9, SUGT1, EGFR, C1QBP, CASP6, KPNA1, ISG15, CMA1, CD180, DOK3, CASP4, BID, FCGR2A, BDKRB2, IFRD1, CCR6, SLC15A4, XDH, TYK2, SMARCE1, PIN1, DUSP10, IRAK4, C4BPA, TRAF3, VLDLR, DDX41, PTPRC, MRGPRX2, BIRC3, SELENOK, IRF7, TLR8, IFIT3, ELOC, TRPM2, GNAI2, RAD23A, CXCR3, TNIP3, LAT, MAP1LC3C, C5AR1, TRIB3, TPP2, IRF4, KCNJ8, CD37, ITGB3, COX5B, HSP90AA1, MAPK8, HOXA9, SLAMF8, LILRA2, MOV10, AGER, NFKBIA, GNB2, C4B, IL25, RCOR1, MX1, GZMM, CXCL14, NLRP7, CHUK, ANXA2, AHR, CSK, TRPV2, TRIM6, IL6ST, TRIB2, DHX33, DEFB103A, P2RY14, IRF1, S100A12, DHX9, CDK6, LTBR, CD63, TLR10, SMARCA2, LRRFIP2, HACE1, PTPN2, ZFPM2, RAB11A, RELA, VEGFA, PTGES, RAD21, SERPINE1, PIAS1, SIGLEC11, FFAR2, OPTN, CHGA, RUSC1, NOTCH1, ADRB2, LGMN, SEMA3A, IL7R, PRKCA, RFTN1, TRIM37, PRKX, EFTUD2, PRKDC, IFNAR1, CEACAM8, KDM1A, TRIM45, NUMBL, BTK, ECSIT, C1QC, DAB2IP, NUP153, FSTL1, CCL5, WDR62, MAP2K7, TLR4, C4A, TP63, F2R, AMFR, FXR1, TRIM67, PACSIN1, PIAS2, SIAH1, CASP1, HDAC1, PIAS4, SPI1, ISG20, PRKACA, UBD, PRKCE, USP7, NUP214, FGF7, ZBP1, DEFA4, CTNNAL1, COPS8, MAP3K8, ELMOD2, IL10, COLEC12, IL1RAPL1, HNRNPL, IFNG, DCD, ULK1, ELANE, PELI3, SLAMF6, LTB4R, SCARF1, CCL17, GNAI3, CAV1, MIF, TNFRSF1B, IL23A, MTA1, TRIM13, WAS, ARRB2, SFTPD, IRF8, SOCS3, ANKRD17, IRF9, CCDC88A, RHBDF2, CYTIP, PTX3, CD22, SERPINB9, IL33R, DEFA5, PROCR, PQBP1, CEACAM1, ING4, TRIM8, PIK3CB, MAPKAPK2, CD1D, FBXW5, AKAP10, PIK3C3, LGALS4, KAT2B, IL21, BMX, ANXA4, SPP1, GPSM1, ABL1, AHSG, MUL1, FCGR1A, F2RL3, ACE2, CBL, IL4R, IFITM3, TRIM36, PRKRA, CGAS, PRMT1, C5AR2, TAX1BP1, RBCK1, IRAK1BP1, FLT4, CASP12, TNF, NLRP4, CXCL10, PTPN6, SLAMF9, XIAP, TNFRSF12A, IRF2BP1, TLR3, XBP1, CTCF, PLCG2, GRN, LEP, EIF2AK2, CXCL2, HSPA14, MFN1, EHMT2, MFN2, TBKBP1, TLR7, OAS3, PTCH1, UBE2W, SIGLEC6, RXRA, CXCL12, TRAF1, NFATC2, ORAI1, TRIM60, IFNB1, GSTP1, F2RL2, ARF6, ABCA1, CYLD, NLRP6, THRB, ANGPT1, PCBP2, REST, VENTX, PLA2G4A, IFNL1, BCL2A1, RPL19, CFB, SYK, RPS6KA4, TLR9, DEFA1, PSMA7, PGLYRP1, TRAFD1, MLST8, MAP3K14, MAP3K3, TP53, IL27, AIMP1, IL13, LRRFIP1, TIPE2, ATF4, TRIM55, IKBKB, ZFPM1, SREBF1, DDX60L, MAPK9, UNC93B1, DHX58, APOA1, C1R, TNFRSF1A, BTN3A2, IGF1R, CFLAR, NOS2, NLRP9, BCL10, BECN1, MID2, NLRP13, S100A10, TRADD, CEBPD, CREB1, BTN3A3, PIAS3, SHARPIN, CXCR1, TRIM63, VDR, TP73, TREML2, DNM1L, CXCL11, TYRO3, STING1, ILF3, RETNLB, PPP3CA, GPR33, MUC1, IL9, PTK2B, TANK, HSPD1, NOXA1, TNIP1, GBP2, IL18R1, IRAK1, RGMB, RSAD2, C2, ERN1, RAG1, ZC3H12A, NLRP12, SMAD3, DUSP1, BCAR1, TNFSF9, SCAF11, ADAM10, MX2, IFNGR1, TRIM47, IFITM1, INSIG1, NFKBIE, HMGB3, NFKB2, S100A8, FCN2, S100A9, IFIT2, SQSTM1, PRKN, NFKBIB, NTN1, OLFM4, NR4A3, REL, DICER1, CD274, FCN1, CDK9, PMAIP1, DHX36, TRIM22, MASP2, STAT4, MAVS, HSF1, RPS6KA5, IFIT1, TRIM58, LAIR1, RIPK1, LGALS8, SPINK5, HP, CLEC4C, DEFB4B, SNX27, ACAP1, BCL2, CDKN2A, NRIP1, GSK3B, LGALS9, MAP2K4, TXNIP, IL15, NOX1, MBL2, NFIL3, BIRC5, JAM3, ELOB, TLR1, MYH9, HSPBP1, HRAS, RIPK2, DEFB103B, TRIM32, IL1R1, RNF31, F11, C5, USP2, GATA6, IFI6, SIGIRR, BGN, NCKAP1L, TREM1, IL2RG, GAS6, PGLYRP4, VPS45, ADIPOQ, CYBA, CALM1, CD46, PPP4C, PELI2, RNF5, NFATC3, SIRT1, TRIM28, IFITM2, NEU1, PROS1, IDO1, PLA2G2A, HSPA1A, IL1R2, C1QA, WNT3A, IKBKG, IFIT5, NOD2, OAS2, SCN5A, ARHGAP15, JAK2, PPP1CA, IFI16, DUSP16, SIGLEC7, MARCHF5, VASP, CTSD, SIGLEC5, TNFRSF9, TRIM65, TICAM1, IL1A, RICTOR, SAMHD1, IFNL2, RACK1, IRAK2, ATF2, AKNA, IL19, TLR5, SLAMF7, MTOR, EGLN2, NKIRAS1, IGF1, FPR2, PIK3AP1, DDX1, OTUB2, C1QB, NFKB1, DEFB1, SIAH2, RUNX3, DCN, RNASE7, PTAFR, PLTP, BCL3, RORC, CXCR2, RANBP9, IRF2, AAMP, THBS1, IL33, IFNL3, PTEN, DEFA3, SYP, BIRC2, CAMK2A, IRF3, IL37, LY86, CLEC9A, TAB3, SARM1, HIF1A, RCAN1, CD8A, AIP, NLRX1, RAC2, NFKBIZ, PPP1CC, PDCD1, TRIM5, LY9, MMP9, CALCOCO2, ITCH, PGLYRP2, TOMM70, TNFRSF18, IL17RE, ICAM1, NLRP8, TAB2, STAT5B, PLXNA4, BST2, JMJD6, C3, NFAT5, SERPING1, CTLA4, TPST1, IFIH1, OTUD5, NLRP3, TICAM2, CLEC6A, MYD88, HAVCR2, TRIM26, CD300A, MAPK14, SNCA, LY96, GLRX, SREBF2, MST1R, SLC22A3, TRIM62, TET2, WNT9B, FADD, APCS, CRP, CTSK, IFNA1, C8B, RAC1, RIPK3, PGLYRP3, MMP7, TPSB2, MAP2K2, HLA-E, PPARG, PML, TIRAP, MERTK, CCL1, CTSB, MAP3K1, IRAK3, CARD18, IL17F, EDN1, OAS1, IFNA2, IL2, NR1H3, TBK1, STUB1, CD5L, CTSH, YY1, ITGA3, CD200, IL36R, MAP2K1, ADCY8, AKT1, CNOT8, RB1, CCR4, PPP3R1, CAPRIN1, HMGN2, TUFM, C8G, MEFV, NRAS, KHSRP, GAB1, JUN, NLRP1, G3BP1, MAFB, SOCS5, CCNT1, SCARB1, STAP2, HDAC11, MALT1, SMAD7, WFDC12, DYNC2I2, CEBPE, ATG9A, FZD1, TRAF5, EDIL3, MS4A8, FOXO3, GRK5, APOBEC3A, ZC3HAV1, RPS19, IRF6, AZI2, UBQLN1, ITPR1, MKNK1, AIM2, IL22, NOX4, ZBTB16, UCP2, ITGAX, CEBPB, TNFSF10, NLRC5, TNFSF11, GOPC, SMARCA4, CD209, IL12B, RGS2, SIRPA, FOXA2, HMGB1, CD53, SMAD4, ABCG1, RELB, ELAVL1, C9, CR2, HMOX1, SENP2, TRIM25, ERAP1, DMBT1, SOCS6, CFP, CLEC1B, UCHL1, ANXA1, FLI1, UBE2N, STAT6, CASP7, PKLR, CAMP, CAMKK2, ITGB1, PURA, AQP3, DDX3X, NFE2L2, NAIP, TRIM56, PLAUR, STIM1, TRIM66, GJA1, NR1H4, PDCD1LG2, NLRP10, MAP2K3, PPIA, CLEC7A, SIVA1, STAT1, ATG16L1, IL17C, VEGFC, FREM1, AIRE, CTSS, TLR6, IFI27, UBE2V2, RORA, TRIM21, PTK2, NAMPT, FCN3, TRIM27, CFH, DUOX1, TLR2, CCNA2, IL6, LGALS3, TRIM9, HIF1AN, XRCC5, TNFAIP3, CTSL, MAP3K5, NLRP2, CNOT4, JAK1, TOLLIP, TREM2, BTN3A1, PPARGC1B, MID1, RNF125, APOBEC3G, LGALS1, HAMP, TCF4, PTMA, TRIM49, SIGLEC15, CCL2, LST1, PLK1, NLRC4, CCR7, IL31, PRTN3, TRAT1, TRAF2, TRIM61, IL22RA2, SOCS1, RNASEL, CTSG, MAPK1, USP17L2, TRIM42, C6, EGR1, USP4, IL4, IKBKE, ERBIN, RASGEF1B, CSF2RB, ATF3, ATG5, EPOR, C7, TECPR1, TIFA, LYN, SOCS2, NLRC3, RNF41, GSK3A, KIR3DL2, CD300E, INPP5D, PELI1, UNC5CL, AICDA, C8A, NOD1, LPCAT2, PIK3R1, HRH4, COPS5, NLRP14, CD27, SKP2, P2RX7, HERC5, SIGLEC8, MAP3K4, AVP, KITLG, IFNGR2, CNPY3, C1S, GATA4, CXCL9, NXN, SELE, MARCO, ASCC3, TSC1, SNAP23, LILRA4, STAT2, PLG, EPS8, IRF5, ADAR, CLEC4E, DHCR24, C4BPB, ANO6, PTGES2, CLEC4D, PYCARD, PRKCD, PARD3, ELP2, CD14, TSC22D3, KLK1, ATG12, PKN1, ITPR3, FPR1, CYBB, SRC, ELF1, CARD6, PTPN11, SIGLEC10, STAT5A, NKIRAS2, HMGB2, STAT3, SH2D1A, APOBEC3B, TRIM14, BPIFA1, LCN2, FANCC, CARD16, SPON2, PIK3CA, GLI1, HRG, TRIM24, IL18, DR1, TRIM7, ITGAM, SFTPA2, NR3C1, APOH, TRIM38, MASP1, DEFA6, MAP3K12, RUBCN, CFTR, CXCL8, TNFRSF13B, RARRES2, CACTIN, SPHK1, RNF135, JAK3, CRKL, SDC4, CASP10, PDE12, ACHE, CD300LF, ETS1, RIGI, NLRP5, TRAIP, CLTC, MAP3K7, TNK1, AXL, TRIM50, ZMYND11, YWHAE, ARG1, TRIM71, LRRK2, SIGLEC1, MMP12, CXCR4, IL32, DDIT3, AP3B1, CISH, ITGB2, TRIM23, PSTPIP1, IL1RAP, EIF4E, F2RL1, IMPDH2, ELF4, SLAMF1, LGALS2, DDX21, CD36, PCBP1, IL1B, DUOX2

Column: peerj-11-15299-s003.xls-Table_S2b-Table_S2b_Immune_genes_obtained_from_ImmPort
Genes (1375): NRP1, TK2, CRP, NTF3, GALR2, PSMD7, GMFG, BMP8A, SEMA5A, HSPA2, ANOS1, SYK, CGB1, CMTM5, AGRP, OSTN, SEMA6C, PSME1, TAPBP, IFNA17, KITLG, CX3CL1, ELN, FAM3C, PAK3, DEFA1B, DEFB134, COLEC12, XCL1, PI3, JUN, IFNA7, RORA, CRIM1, FABP3, TNFSF15, HMOX1, RBP7, DEFB104B, ANGPTL3, PTGDR2, ANGPTL1, ESRRB, TAPBPL, JUND, NCR2, FABP2, SAA1, TRIM27, HNF4G, ERAP1, LYZ, FASLG, ESR2, BPIFA1, GREM1, STC2, IFNA13, DEFB116, IL3RA, CST4, VAV3, TGFB1, TG, KIR2DL1, EDNRA, GBP2, ABCC4, TNFRSF1B, GPHB5, MYDGF, CGB5, PGRMC2, PRKCQ, BIRC5, TLR4, NAMPT, CRABP1, LTBP1, IFI30, ZC3HAV1L, HSPA1L, HSPA8, NRG1, GHR, PSME3, INHBC, SEMA3F, PLXNA2, SDC3, DEFB103B, ITGAV, LPA, IL13RA1, IREB2, FABP4, UBXN1, IDO1, GALR3, FABP9, ZC3HAV1, PSMD13, REG1A, LTBP4, PRLHR, ACKR2, EGF, HSP90AA1, CYSLTR1, JAK2, UMODL1, STAB2, VIPR1, FAM3B, MAPK8, DEFB132, EREG, BMP4, IGK, ELANE, PDGFA, CALCR, ERAP2, PSMC4, PPP3R1, FGF21, PTH1R, BMP3, TMSB15A, ANGPTL2, PMP2, LCNL1, NOX1, SEMG1, RBP2, CCL13, SEMA4F, TRAF3, GNRH2, ISG20, CXCL12, CD72, IL22RA1, PSMD5, S100P, CTSS, TCF7L2, HLA-DPA1, NR2F6, NR2C2, S100A6, CCL1, CXCL11, RARB, DEFB106B, SEMA6B, FAM3D, CALCRL, CBLC, SEMA5B, CGB2, IRF7, CCL4L1, ICOS, CCL24, NR2F1, PLAUR, RORC, PPARA, ADCYAP1R1, OBP2B, PSMC6, IL12A, CSH2, FLT3LG, CXCL9, SEMA4G, CD14, CSK, DEFB130B, DEFB107B, SPAG11B, LEFTY1, RETNLB, PTN, ESRRA, IL11, FLT1, LIFR, KIR3DL1, ECPAS, COLEC10, NFKBIB, PCSK2, TFR2, CCL18, DEFA1, FGF7, DAXX, NOS1, SSTR1, IL2RG, CTLA4, IL5, CARD11, IL17RE, HDGF, HDGFL3, RARA, LMBR1, PTGER3, OXT, NFATC2, ENDOU, DEFB119, CCR9, ARAF, GAST, CCR7, RXFP2, PTGER1, NRG4, IL23A, CRIPTO, CCL8, PPP3CC, IFNE, TNC, PLXNB1, LEPR, PLXNC1, IL4R, MCHR2, CHP2, WFDC2, IAPP, SAA2, NCR1, IL17RA, GDF7, BMP7, PROK1, HLA-E, PAK2, LGR5, BCL10, PPP3R2, PRDX1, PAEP, ADM2, CD320, CD8A, PRKCA, EBI3, CCN3, CCL22, IFNA2, TNFRSF1A, NR1H2, GPR32, ULBP2, CRHR1, PDIA3, CCL2, RAET1E, VEGFC, IL7, PSMC5, SLC22A17, ESM1, JAG1, CD1D, IL36R, DEFA4, BACH2, CYSLTR2, S1PR2, LGR4, EIF2AK2, CD3D, SOS1, CCL19, TNFSF10, SEMA7A, SH3BP2, MC3R, VIM, CD48, DUOX1, LCK, FGF10, OPRM1, KIR2DS1, ULBP1, RLN1, ROBO3, OGN, AMBN, CALR, INPP5D, TSHR, FURIN, CHGB, FGR, HTR1A, RNASE7, ZYX, DEFB112, FGFR2, SEMA4A, IRF3, BST2, DEFB126, PSME2, CMKLR1, TNFRSF18, TNFSF12, LEAP2, F2RL1, CXCL16, CORT, TAFA1, HRAS, PIK3R1, NPPA, ADIPOQ, CCL20, IL18, KIR2DL5A, DHX58, CIITA, TNFSF13, IKBKE, HLA-DPB1, IL16, NCK1, PTAFR, PPP3CA, SCT, IFNLR1, PRL, ACVRL1, CGA, NR1I2, HTN3, GDNF, PTK2, FGF13, CXCL10, GMFB, DEFA3, BPIFB1, CCL16, SOCS3, TRIM22, MASP1, LIF, MCHR1, CCL5, SHC3, PGF, TIE1, GCGR, ICAM2, TLR1, NR0B1, TNFRSF12A, FGF8, LCN2, RSAD2, HLA-DRA, BPIFA2, ULBP3, CTSE, ARTN, AP3B1, MASP2, HTN1, IFNK, PDYN, PSMD11, FPR2, FGF23, VIPR2, RIGI, PSMD3, AEN, NR0B2, PTPRC, RAC3, TPM2, CD22, IFNB1, NEO1, GPHA2, BMPR1A, CCL7, CALCB, BMP15, IL18R1, APLNR, CCR3, CD28, CREB1, IL31, GPR33, FLT4, ADAR, DMBT1, NFKBIE, FSHB, SDC1, PROK2, MSTN, STING1, IFNA10, NR1I3, NR2F2, SLC10A2, CCL21, GREM2, PTPN11, CCL4, CX3CR1, MX1, RASGRP3, IL21, HJV, ACVR2A, GIP, GNRH1, ACTA1, TNFRSF13C, S100A16, NGFR, IL36A, PLXND1, CNTFR, KLRC4, PSMD8, FGFR4, MC2R, LCN1, LILRB3, GCG, HLA-F, FGFRL1, MAPT, IFNA16, IL36RN, IFNA21, AKT1, MDK, TNFRSF4, FSHR, VEGFD, NPR3, CD40, ISG20L2, AQP9, CANX, SFTPA2, DEFA5, LACRT, FAS, HSPA1B, PAK5, ORM2, PIK3CD, TNFRSF10B, TUBB3, XCR1, ADM, TAFA4, TYROBP, APOM, INSL3, OGFR, SLIT2, ACVR1B, IL15RA, GIPR, HLA-DRB3, PF4, FGF9, MICA, IFNAR1, KLRC1, DKK1, SCG2, TGFBR1, STAT3, HLA-DQA2, TEC, TNFSF13B, NDP, RXRG, CD70, CCR8, DDX17, SRC, PAK6, LTBR, AHNAK, CMTM1, DEFB114, TGFB3, IL32, BPIFB2, BLNK, SEMA4C, DEFB124, DEFB128, PRLH, HLA-DQB1, ECD, CCL25, BTC, VGF, TANK, PTHLH, RETN, NRG3, DEFA6, PLXNB2, TFRC, ANGPTL7, LCP2, AKT3, CYBB, NDRG1, IL25, CD81, RAC1, IL11RA, SEMG2, BPIFA3, MC4R, RXFP3, TAFA5, JAG2, IKBKB, BCL3, PPARG, HTR3C, KIR3DL3, OPRD1, SERPIND1, HSPA5, PDGFC, NRTN, IFNA5, SHC1, CD79A, IL17C, TRPC4AP, GPI, THBS1, GNAI1, IFNGR2, TMPRSS6, CXCR1, NR6A1, HTR3D, AMHR2, GHRL, UCN, OSM, MET, AREG, GDF5, C5AR1, CXCL17, IL33, GPR17, IL36G, S100A7, BMP2, CXCR2, VAV1, ALB, CCL17, SEMA3E, MTNR1A, RBP5, IFITM1, UTS2, TMSB10, TAC1, AVPR1B, CD74, NR4A2, CYLD, NR2E1, FCER1G, AMELX, BPIFB3, FABP5, PI15, RXRA, MAVS, CSF3R, LCN10, STC1, PSMC2, BPHL, TMSB15B, MUC5AC, CELA1, PLCG2, CSPG5, SLIT1, PSMC3, CXCL1, TNFRSF8, CCL11, KLRC3, IFNGR1, ITK, INS-IGF2, IGF2, IL1R2, IL20, FGF12, GNLY, BTK, GAL, PAK4, IL6, IL17B, IFNAR2, KIR2DS5, NRP2, S100A11, SLC11A1, NMB, APOH, STAT1, CTSL, ADA2, GDF1, DEFB4B, PRF1, LHCGR, C5, INHBA, CCL14, CMA1, HBEGF, FOS, BMP8B, IFNA4, SEMA3C, LIMS1, EDNRB, TOR2A, CCL28, MLN, RLN3, MARCO, GDF10, OLR1, EGFR, PROCR, CHIT1, ISG15, PTX3, IL10RB, HCST, RARG, CCL3, IL27, OSMR, ANGPT1, FGF18, INS, AGT, SFTPA1, FCGRT, CRLF1, LTBP2, IL7R, IL1RN, SOCS1, IL10RA, POMC, SEMA6A, S100B, KIR3DL2, FGF20, OBP2A, IL4, GLP1R, ANGPTL6, IRF9, CACYBP, NFYA, IL9R, MBL2, MAP3K8, MIA, LCN12, LBP, DEFB110, NMBR, UNC93B1, TNFRSF21, NFKBIZ, IL17RD, UBR1, AMH, PENK, IL26, CCL27, NR1H4, SORT1, CLEC4M, HFE, IL13RA2, TMSB4X, FLT3, CXCR6, LCN6, CD40LG, HLA-DOA, NR2E3, NFYC, IGF2R, PTGDS, PLCG1, SSTR2, KRAS, CCL15, REG3G, RNASE2, FGF3, CGB8, FGF4, MC1R, OPRL1, PDGFRB, SH2D1A, RAET1L, NRG2, TNFRSF19, HSPA1A, MAP2K2, APOBEC3C, NR4A1, F2R, FGF6, LECT2, IL12B, CD4, PGLYRP4, EPO, NCOR2, GRN, ARRB1, CD209, CXCL2, IL38, FGF22, PLXNA4, TNFRSF11A, INSL6, FGF17, IL27RA, BMP10, RELA, DEFB108B, KIR2DS3, SP1, XCL2, TNFRSF14, CHP1, IFNW1, CD3E, SECTM1, NUDT6, PLXNA1, CD244, IFNL2, DEFB135, CKLF, LCN8, HLA-A, PDGFRL, GFAP, VDR, ILK, CCR5, NFYB, SEMA3B, LEFTY2, PSMD6, S100A7A, DEFB130A, KIR2DL4, S100A3, FGF14, ACVR2B, TLR7, CCR10, ZAP70, BRD8, IL12RB1, DEFB129, UTS2B, OASL, IL23R, SDC4, RAF1, IFIH1, NOD1, PRKCB, ESRRG, THRA, IL22RA2, HLA-DMB, EPPIN, INSR, CXCL3, CDH1, ANGPT4, PLXNB3, PIK3CG, RABEP1, CLCF1, MSR1, LTB4R2, EED, MAPK3, CHGA, CSF1, UCN2, NOX4, TEK, PDGFB, PDK1, IGF1, AGTR2, PAK1, IL17RC, CER1, CMTM3, NR1D2, CCR4, CAT, NFKB1, RHOA, TNFSF8, CXCL8, PSMD1, KDR, CD8B, INHA, CXCL13, QRFP, TCHHL1, FPR1, IFNA14, IRF5, S100A14, RFXAP, DUOX2, CSHL1, R3HDML, IFNA6, CAMP, GRB2, CRLF3, HTR3A, CSRP1, HLA-DRB5, SEPTIN7, WFIKKN1, PSMC1, PIK3R5, CXCR3, AZGP1, TNFRSF10C, CXCL14, LOC102723407, CXCR5, BMP1, NR5A1, VIP, HDAC1, PTGFR, NEDD4, RELB, CD1B, PDGFRA, DEFB136, JAK1, IL3, RABEP2, BMP6, PPY, PSMB8, NFAT5, GALP, CGB7, RXRB, IL24, GH2, SDC2, TNF, CCL3L3, GHRH, PSMD10, S100A13, TPT1, IL2RA, PGR, S100A1, CHUK, CCR6, HLA-G, ADIPOR2, FGFR3, SOD1, SCGB3A1, CCN1, IL13, INSL4, TNFRSF11B, IL10, PGC, CSF3, IL2RB, FCGR3B, ACKR3, AGTR1, SEM1, NODAL, S100G, NFATC1, PPARD, TMSB4Y, ADRM1, FYN, LAT, GDF9, NPPC, CCL26, PLAAT4, SLURP1, CTSG, PSMD14, TAP2, CD86, ADRB1, LRP1, TRHR, A2M, MICB, TNFRSF13B, S100A9, LANCL1, IL18RAP, OXTR, TYMP, GLP2R, NFKBIA, NR1H3, NR1D1, NR4A3, MAP2K1, C8G, LTA, RORB, TNFRSF25, ACKR1, DEFB125, FGF11, SLC29A3, GRAP2, MMP9, TBK1, RNASE3, PIK3R3, RXFP1, FABP12, OSGIN1, S1PR1, FCGR3A, S100A2, CRHR2, IL20RB, CNTF, HTR3E, FABP7, TNFSF9, TNFSF4, EDN2, S100A5, PIK3CB, S100A8, TNFSF11, LCN15, KIR2DS4, INHBE, GRK2, BPIFC, HCK, NGF, PRKCG, DEFB123, THPO, NRAS, FIGNL2, BMPR2, NLRX1, KL, BDNF, NOX3, DEFB118, IRF1, DEFB113, PLSCR1, IL34, BPIFB4, FGF2, IL36B, PIK3R2, EPOR, RFX5, PSMD4, KLKB1, SBDS, TGFBR3, IL17F, PLXNA3, GHRHR, NFATC4, CD79B, LCN9, PPBP, THRB, DEFB127, AGER, VEGFB, CXCR4, FCGR2B, DEFB131A, TXLNA, PRDX2, CCRL2, NR2C1, PGLYRP2, ARG2, CMTM4, CBLB, NOX5, LEP, AKT2, PTH2, AZU1, DEFB1, CGB3, NENF, SH2D1B, SERPINA3, IL5RA, ACVR1C, PML, HLA-DRB1, MPO, NCR3, CCL3L1, ADRB2, CMTM6, BPI, TXK, TGFBR2, RLN2, OAS1, CDNF, HLA-C, DEFB106A, CASP3, RASGRP1, FGF19, LGR6, KIR2DL3, IGL, BID, HSPA4, PYY, TGFB2, PDF, CBL, RNASEL, ADIPOR1, CD3G, KLRC2, SEMA4B, GDF2, TYK2, IL1B, LRSAM1, MUC4, VEGFA, IKBKG, PLAU, MLNR, NR3C1, GH1, TINAGL1, SLC40A1, TNFRSF17, APOD, MAP3K14, S100Z, AVPR1A, CXCL5, NFATC3, IFNA8, DEFB115, HGF, PDIA2, IGF1R, TNFRSF6B, IL31RA, RBP4, KIR2DL2, CSF2RA, NOS2, APOBEC3G, VAV2, TNFAIP3, PGLYRP3, CCK, PSMD2, PPP4C, CRH, SST, RAET1G, HLA-DOB, MALT1, LHB, TNFRSF10A, IL20RA, WNT5A, C5AR2, ACKR4, IL1A, GKN1, EDN1, CMTM7, GDF11, MMP12, FGF5, APOBEC3A, LYN, CSH1, SPP1, CD19, CTF1, VTN, LTBP3, IL21R, MTNR1B, PDGFD, IL37, NPPB, IL15, PTH, BECN1, SPINK5, NPR1, FCN2, PMCH, IL12RB2, GZMB, RBP1, AIMP1, DEFB103A, RFXANK, TAFA3, NTF4, MANF, NR3C2, LMBR1L, DEFB131B, NR5A2, ACO1, TSLP, DLL4, DEFB107A, HLA-DRB4, ACTG1, CSF1R, PTK2B, PTH2R, TRIM5, TNFRSF9, DEFB121, FGF1, APOBEC3F, HLA-B, HLA-DMA, LTB, HAMP, SEMA3D, KNG1, INHBB, IL2, CCL23, LTF, SHC4, BPIFB6, HMGB1, HSPA6, PLA2G2A, S100A12, HRG, IFNL3, IFNA1, CRIPTO3, CCL4L2, TGFA, IL19, MPL, SFTPD, DCK, GDF15, IL1RAP, MAPK14, CRABP2, EPGN, AVP, CSF2RB, LGMN, DCD, PTPN6, RAC2, GRP, SCTR, TAP1, SLPI, PSPN, PNOC, SKIC2, ANXA6, BMP5, HNF4A, CXCL6, SEMA4D, IFNL1, ESR1, CLDN4, GUCA2A, GPER1, KLRD1, CCN2, ROBO2, PTGER4, KLRK1, UCN3, C3, TLR8, SPAG11A, CMTM2, VCAM1, ITGB2, BRAF, NPY, HSP90AB1, IFNG, SEMA3A, OPRK1, IL22, MAPK1, ICAM1, TACR1, PLTP, IL17RB, HTR3B, PRLR, AR, IL33R, SSTR5, S100A10, SOS2, FGF16, B2M, KCNH2, PTGDR, PPP3CB, FGA, NOD2, PDCD1, PF4V1, CALCA, BMPR1B, CDK4, PCSK1, GNRHR, DEFB4A, SEMA3G, GSK3B, CD1C, CSF2, GDF6, ENG, SEMA6D, AVPR2, CD247, PPIA, LALBA, IL6R, INSL5, PIK3CA, APOBEC3H, TKFC, HLA-DQA1, TLR2, PTGER2, IL6ST, IL17D, ROBO1, MR1, TNFRSF10D, PGLYRP1, DEFB105B, FABP6, ELAVL1, SHC2, LTB4R, CD1A, ANGPTL4, GHSR, TNFSF14, TRH, APLN, C3AR1, EDN3, ITGAL, ORM1, DES, SYTL1, CRLF2, CD1E, IGH, CLEC11A, TLR3, CMTM8, CR2, IL17A, DEFB105A, IL1R1, CCR1, FGFR1, PRTN3, GDF3, CETP, MX2, ANGPTL5, CTSB, PTGS2, DEFB104A, TSHB, IL9, NPFF, PROC, LOC102724971, NCK2, TAFA2, TNFSF18, CDC42, NTS, MIF
